Source: Rummagene, which extracts columns of genes from supplementary tables. Genes are given as human symbols even where the study used another organism, and not in the table's order.

Genes (411): A4GALT, ABCB11, ABCB9, ABCC2, ABHD17A, ACTG1, ACTN4, ADAM8, ADCY7, ADK, ADM, ADTRP, AEBP2, AGBL1, AHDC1, AHNAK, AHNAK2, AKAP6, ALDH3B1, ALDH8A1, AMOTL2, ANK1, ANKRD11, ANO1, ANXA13, APOLD1, ARHGAP23, ARHGAP24, ARHGEF19, ARHGEF28, ARID3A, ARID5A, ARMC2, ARVCF, ASPG, ASTN2, ATP6V0A4, B3GNT7, BACH2, BAG3, BAHCC1, BCAS1, BCAS4, BCL11B, BCL3, BCL6, BCL9L, BCOR, BDH1, BHLHE40, BIN1, C1QTNF1, C4orf51, CAMK1D, CAMK2B, CBX8, CCDC85C, CCDC9B, CCL21, CD82, CDKAL1, CEL, CELSR1, CHCHD6, CHD9, CHST3, CIC, CIDEA, CLCA2, CLIP2, CLIP4, CLMP, COL27A1, CRABP2, CRTC1, CRYAA, CRYL1, CUEDC1, CUX2, CXXC5, CYTH4, DAB2IP, DDAH1, DENND2D, DIP2B, DIS3L2, DLX2, DNAJB12, DNMBP, DPP9, DST, DUSP1, DUSP22, DYNC2I2, DYSF, ECE1, ECSCR, EDN2, EFCAB6, EHF, ELK3, EPAS1, EPHA2, EPHA6, EPHB3, EPHB4, ERG, ERGIC1, EYA2, FA2H, FANCC, FBLIM1, FBLN1, FHAD1, FHOD3, FKRP, FOLR3, FOXA1, FSCN1, FTO, GALNTL6, GLDC, GLI2, GLTP, GNA15, GNG12, GNG7, GPD2, GPR132, GPR15LG, GSG1, HDGF, HECW1, HERC3, HK1, HSD17B2, HSF2BP, HTR1D, IBA57, ICA1L, ID3, IER2, IER5L, IFFO2, IGF2BP1, IL12RB2, IL4R, IL6R, ILDR1, INPP4B, IRF2BPL, ITGA2, ITGA3, ITGB2, ITPK1, KANK1, KAZN, KCNJ16, KCNJ6, KCNMB2, KCNQ1, KDM6B, KIAA0825, KIAA0930, KIRREL1, KLF6, KLF9, KLHL31, KLRK1, KPNA7, KRT23, KRT80, LAMA2, LAMA5, LCOR, LDLRAP1, LETM2, LFNG, LIMA1, LMO7, LMX1B, LPAR3, LRP1, LRRC49, LSP1, LTBP2, LTBP4, MAML2, MAN1C1, MAP3K7CL, MAPK6, MAST4, MBP, MCC, MCF2L2, MECOM, MED18, MEIS1, MEOX1, MET, METRNL, MFSD2A, MICAL2, MIDEAS, MRTFA, MSGN1, MTUS1, MUC2, MYEOV, MYL10, MYOF, MYRF, NBEAL2, NBPF9, NCOR2, NDFIP2, NECTIN1, NEDD9, NEURL1B, NFIC, NFIX, NGFR, NIBAN2, NINJ2, NOD2, NOTCH2, NOX4, NXN, OBSCN, OLFML2A, ONECUT3, OSBP2, OSBPL3, OTUD7A, P2RY2, PAK4, PALLD, PAX9, PCNX2, PDE4DIP, PDGFB, PDGFC, PDZK1IP1, PEBP4, PGPEP1, PGS1, PIK3CD, PITPNM3, PKD1, PKP1, PKP2, PLB1, PLCD3, PLEKHF1, PLEKHG3, PLXNA1, PMEPA1, PNMA8A, POC1A, POU5F1B, PPM1F, PPP1R13B, PPP1R14C, PRDM11, PRDM16, PRKAR1B, PRKCH, PROC, PROSER2, PRSS22, PSCA, PTGES, PTGS1, PTK2, PTP4A2, PTPN14, PTPRE, PTPRF, PTPRN2, PUS10, PWWP2B, PXN, RAB10, RAB11FIP5, RAC1, RAD51B, RAMP1, RAPGEF3, RARA, RARB, RASA3, RASA4, RASGRF1, RBM38, RET, REV1, RFX3, RGS12, RGS14, RGS3, RNF145, RNF213, RTKN2, RTN4RL1, RUNX1, RXRA, S100A2, SACK1A, SAP30BP, SBNO2, SCARA3, SDC1, SDK2, SEC22B, SEMA3A, SEMA3F, SEMA6D, SEPTIN9, SERPINA5, SERPINH1, SERTAD1, SH3BP2, SH3PXD2A, SH3TC2, SHISAL2A, SIPA1L3, SIRPB2, SIX1, SIX2, SLC10A6, SLC22A3, SLC25A21, SLC37A2, SLC38A3, SLC43A2, SLC47A2, SMURF2, SOCS3, SORD, SOX4, SPC24, SPIDR, SPIRE1, SPMIP3, SPMIP8, SPNS2, SPTB, SPTBN2, ST3GAL3, STK4, STMN1, STOM, SULT1A1, SUSD6, SYN2, SYNE2, SYNJ2, TAF1B, TANGO6, TBX1, TCF7L1, TEAD3, TENM2, THSD4, TM4SF1, TMCC3, TMEM131L, TMEM138, TMEM156, TNFAIP2, TNFAIP8, TNRC18, TNS1, TP63, TP73, TPRG1, TRIM47, TRIM56, TSPAN14, TSPAN9, TTYH3, TXN2, TXNRD2, UBC, UBE2H, UBTD1, ULK1, UNC5B, UPK1B, UPP1, UQCC1, USP2, VAV2, VAV3, VWA3B, VXN, WNT10A, WNT7A, WNT7B, WNT9A, ZDHHC1, ZDHHC7, ZFHX3, ZMIZ1, ZMYND8, ZNF385B, ZNF395, ZNF552, ZNF608, ZNF827, ZSWIM4
Column: Data_Sheet_1.xlsx-Table_S4-Unnamed_9
Caption: Sequence and location of DER-specific and control guide RNAs  Click here for additional data file

Genes (396): A4GALT, ABHD17C, ABRACL, ACADM, ACADVL, ACKR2, ADAM10, ADAM28, ADAM9, ADCK5, AGPS, AHSG, AKAP7, AKR1B10, ALG5, ANLN, ANTKMT, AOC1, ARRDC4, ATP13A2, ATP5ME, ATP6V0C, B3GAT1, B4GALT4, BACE2, BAZ2B, BDNF, BMAL2, BORA, BZW1, C11orf24, C12orf57, C12orf60, C1orf74, C2CD4B, C2orf72, C8orf34, CA8, CACHD1, CALML5, CAP1, CAPN14, CASTOR1, CCDC110, CCDC8, CCNQ, CD109, CD200R1, CD274, CD28, CDAN1, CDC34, CDH2, CDH26, CDK14, CDON, CDV3, CERS6, CFAP299, CHAD, CHD2, CHGB, CHPF, CHST15, CHST6, CIAO3, CIB1, CIMAP1D, CIRBP, CISH, CKAP4, CLCA1, CLDN7, CLDN8, CMC2, CMIP, CMYA5, CNIH2, COPZ2, COX19, CP, CPSF4, CPT1A, CRABP2, CRB3, CRELD2, CSF3, CST1, CST2, CST4, CST6, CTHRC1, CTSC, CTSV, CYFIP2, CYP24A1, CYP4V2, CYP4X1, DCXR, DEF8, DENND2C, DHRS3, DHRS7, DMBT1, DMRTA2, DNAH5, DNAJC10, DNAJC5B, DOK1, DPYSL3, DQX1, DUSP2, ECH1, ECT2, EDEM3, EEF1E1, EMC9, ENTPD8, EPAS1, EPS8L1, ERGIC1, ERN1, EVI5L, EXOC6, EYA2, EZH1, FAM114A1, FAM174C, FBXL16, FBXL8, FBXO25, FETUB, FHDC1, FKBP1B, FKBP2, FOLR1, FOXA2, FOXA3, FTO, FUBP1, FXYD4, FZD5, GALNT1, GALNT10, GALNT7, GFER, GFUS, GGN, GGT7, GLB1L3, GMNN, GNE, GNPNAT1, GPATCH1, GPD2, GPR153, GPR180, GPR87, GPX4, GRAMD2B, GSC2, GSN, GSTM2, GTF3C5, GUCY1B1, HACD1, HAPLN2, HDC, HEATR6, HEBP2, HID1, HLF, HMG20B, HPCAL1, HPDL, HRH1, HTRA1, IBTK, IL33R, ILDR1, IRAG2, IRF2BP1, IRX4, ITGA10, ITPRID2, JAG2, JAK2, JMJD1C, JPT1, KCNK6, KCNMB2, KCTD12, KDELR1, KDELR3, KLF4, KRT23, LAPTM4B, LAYN, LBX2, LEPR, LFNG, LIPH, LOX, LPAR6, LRRC59, LTB4R2, LUC7L3, LYSET, MANBA, MED8, MFSD2A, MMP10, MMP2, MMP28, MORC4, MPC2, MPG, MRAP2, MRPL12, MUC12, MUC2, MUC5AC, MYO9A, NAGLU, NANOG, NCOA7, NEDD4, NEDD9, NFKBIZ, NGRN, NOL3, NPDC1, NRCAM, NTRK1, NTRK2, NXNL1, OAT, OCIAD2, ODC1, P2RY1, PAM16, PARD6A, PDLIM3, PEX11B, PFKFB3, PHLDB2, PIK3R6, PISD, PLA1A, PLA2G4A, PLK2, PNMT, POSTN, PPP1R1C, PPP1R9A, PPP3CB, PRDX6, PRKAR2B, PRKG1, PROM1, PTGS1, PTPRH, PTS, PUS1, PXDN, PYCR1, RAB11FIP3, RAB12, RAB27B, RABAC1, RACGAP1, RAI14, RARRES1, RARS1, RASSF10, RBPJ, RCC1, RHOC, RINL, RPN1, RPS6KB2, RUNX1T1, RUNX2, S100A5, S100P, SCGN, SCYL1, SDCBP2, SELENOS, SERINC2, SERPINB10, SERPINB13, SERPINB2, SERPINB4, SERPINB8, SERPINF2, SGK1, SH2D1B, SHISA2, SLC10A3, SLC13A2, SLC18A2, SLC22A4, SLC25A16, SLC39A14, SLC39A8, SLC45A4, SLC52A2, SLC6A14, SLC6A8, SLC8A1, SLC9D1, SLCO1B3, SNAPC2, SNCA, SNX29, SOX21, SPAG6, SPATC1L, SPATS2L, SPINT2, SPRR1A, SPRR1B, SPTBN2, SPTSSA, SRPRB, SSR4, ST6GAL1, ST8SIA4, STAM, STEAP4, STK38L, STXBP1, SUSD4, SYK, SYNGR2, SYNPO2, SYT8, SYTL2, TAF5, TAOK3, TBC1D9, TBX1, TDRP, TFF3, TGFBI, THBS1, THSD4, TJP1, TLCD3B, TLE3, TLL1, TMBIM6, TMED5, TMEM102, TMEM106C, TMEM125, TMEM132A, TMEM141, TMEM198, TMEM200A, TMEM208, TMEM238, TMEM258, TMEM63B, TMTC3, TNFAIP2, TNFRSF19, TPBG, TPRN, TRAF3IP2, TRIM47, TRIM55, TRPM4, TSPAN5, TUBA4A, TWIST2, UBE2J1, UBE2S, UPK1B, UQCRQ, VNN1, VNN2, VSIG1, VSIG2, WDR72, YIF1A, ZIK1, ZNF154, ZNF407, ZNF418, ZNF469, ZNF524, ZNF671, ZNF732, ZSCAN4
Column: Data_Sheet_1.xlsx-Table_S5-Table_S5_Relationship_between_H3K27ac_and_gene_expression_in_the_asthma_airways
Caption: Sequence and location of DER-specific and control guide RNAs  Click here for additional data file

Paper: PMC7758344 (part 3 of 3)
